Source: Rummagene, which extracts columns of genes from supplementary tables. Genes are given as human symbols even where the study used another organism, and not in the table's order.

Genes (184): AARS2, ACBD3, ACLY, ACSF3, ACTR1A, ADSL, AFG3L2, AIMP1, AKR7A2, ANXA11, ARFGAP1, ARHGEF1, ARHGEF18, ATL3, BAZ1B, BCAP31, BID, BOP1, CARS1, CDC16, CDK11A, CELF2, CLPX, CPSF2, CPSF3, CRNKL1, CUTA, DDX24, DDX47, DEK, DLAT, DNAJC7, DNM1L, DRG1, ECHDC1, EDC4, EFR3A, EHD1, EIF2D, EIF2S2, EIF4A3, EIF5B, ESS2, ESYT2, FAM120C, FAM168B, FANCI, FARSB, FDFT1, FECH, FRG1, FXR1, G6PD, GANAB, GIT2, GRK2, HADH, HAGH, HARS1, HDHD5, HEXIM1, HSD17B4, HSPA14, HSPA4, HYOU1, IDH3B, KCNAB2, KDM1A, LANCL1, LDB1, LEF1, LIG1, LMAN1, LSM14A, MAGED1, MAP2K2, MAP4, MAPKAPK3, MAZ, MRPL13, MRPL15, MRPL20, MRPL4, MRPL41, MRPL44, MRPL47, NAA10, NCBP3, NDRG3, NELFA, NHP2, NIFK, NOP2, NUP107, NUP210, OGT, OPA1, OTUD6B, OTULIN, P4HA1, PARN, PCF11, PDCD4, PDHA1, PDLIM1, PES1, PHAX, PLRG1, PPP2R5D, PRMT5, PRPF31, PRRC2A, PSMA1, PSMD10, PTPN11, PTPN2, PTPN6, RAD21, RBM12B, RBM15, RBM26, RBM27, RBM33, RBM38, RBM8A, RNF213, RNF40, RNPEP, RPA1, RPL31, RPL37A, RPS6KA3, RTF1, SACM1L, SAE1, SATB1, SCYL1, SDF4, SETD2, SHFL, SIN3A, SMNDC1, SNRNP40, SNX9, SRM, STAT3, STK4, SUMF2, TARS1, TCERG1, TMED10, TOMM22, TOMM34, TOMM40, TOP1, TRA2B, TRAP1, TRIM25, TRMT10C, TSR1, TXNL4A, UBA2, UBASH3B, UBE2D2, UBE3A, UBR4, UBTF, UCHL5, UHRF1, UQCRC2, UQCRQ, USP11, USP14, USP3, USP39, USP5, UTP14A, WBP4, WDR33, XPO7, XRN1, ZGPAT, ZNF346, ZNF638
Column: 41422_2023_890_MOESM11_ESM.xlsx-proteins-Unnamed_1
Caption: mass spectrometry. Among the 184 proteins identified, 7 are deubiquitinate enzymes (Supplementary information, Table **S1**)  Supplementary information, Table S1

Paper: PMC10709454
